Paper: PMC7615770
Source: Rummagene, which extracts columns of genes from supplementary tables. Genes are given as human symbols even where the study used another organism, and not in the table's order.

Column: v358.xml-Table_2-Gene_symbol
Genes (16): IFNE, DOCK1, CDHR5, DSG3, ABCD2, GALNT3, LIFR, TEX47, OR2L2, KLRF1, USP25, COPG2, PLCL1, MYO5B, RPS6KA6, CNTN1
